Paper: PMC11493412
Gene lists read by software from the paper's tables and supplementary files (Rummagene). Names were converted to human gene symbols, whatever the organism studied; row order is not kept.

Column: pone.0311804.s001.xlsx-Exp_1-Head_orientation; pone.0311804.s001.xlsx-Exp_2_-_continuous_stepping-Unnamed_0; pone.0311804.s001.xlsx-Exp_2_-_2D_target-Unnamed_0; pone.0311804.s001.xlsx-Exp_2_-_3D_obstacle-Unnamed_0
Genes (7): EXOSC2 EXOSC6 MRPL28 EXOSC8 EXOSC10 EXOSC9 EXOSC1
